Gene lists read by software from the paper's tables and supplementary files (Rummagene). Names were converted to human gene symbols, whatever the organism studied; row order is not kept.

Genes (56): ADGRL1 AREG BMP7 CCL3 CCL4 CD44 CD72 CD96 CKLF COPA CSF1 CX3CR1 CXCR6 ENTPD1 FAM3C FGFR1 FGFR2 GAS6 GDF11 GDF3 GRN IFNB1 IFNG IGF1 IL17A IL1A IL1B IL1RN INHBA JAG1 JAG2 LGALS9 LTA LTB MIF NRG1 OSM PDCD1 PDGFB PGF PTN SEMA6D SIRPA SPN SPP1 TGFB1 TIMP1 TNF TNFSF10 TNFSF12 TNFSF13B TNFSF14 TNFSF9 VEGFA VEGFB WNT11
Column: 13287_2024_3816_MOESM5_ESM.xlsx-ic-alsc-gene_a; 13287_2024_3816_MOESM5_ESM.xlsx-ic-qlsc-gene_a

Genes (55): ADORA2B ADRB2 ANTXR1 AXL CD274 CD44 CD47 CD74 CELSR2 CLEC2D CX3CL1 CXADR CXCL16 DAG1 EGFR EPHB2 F11R FAS FGFR2 FGFR3 FLT1 HBEGF ICAM1 IDE IGF1R KLRG2 LAMP1 LGR4 LIFR LRP1 LRP6 LSR LTBR MET NECTIN1 NOTCH1 NRG1 OSMR PLAUR PTGER4 PTPRK PTPRS PVR RIPK1 SEMA4C SEMA4D SIRPA SLC1A5 SLC7A1 SORL1 TFRC TGFBR3 TNFRSF12A TNFRSF1A TYRO3
Column: 13287_2024_3816_MOESM5_ESM.xlsx-ic-alsc-gene_b; 13287_2024_3816_MOESM5_ESM.xlsx-ic-qlsc-gene_b

Paper: PMC11227725
